Paper: PMC3217937 (part 19 of 20)
Source: Rummagene, which extracts columns of genes from supplementary tables. Genes are given as human symbols even where the study used another organism, and not in the table's order.

Column: 1756-0500-4-471-S5.XLS-sourceBatch660110-Leiomyoma_vs_normal_Hoffman_P_J_et_al
Caption: In the total of 7**5**  Additional file 5Table S4. 72 differentially expressed gene sets  Click here for file
Genes (2465): AAK1 AAMP AAR2 AARSD1 ABCA1 ABCA6 ABCA8 ABCB4 ABCC1 ABCC9 ABCD2 ABHD17B ABHD2 ABI1 ABLIM1 ABLIM3 ACAA1 ACAN ACHE ACKR1 ACKR3 ACOT13 ACSL3 ACTB ACTC1 ACTG1 ACTN4 ACTR1B ACTR2 ACVR1B ACVRL1 ADAM10 ADAM15 ADAM18 ADAM22 ADAMTS1 ADAMTS5 ADAP1 ADAR ADCY2 ADCY3 ADCY9 ADD1 ADD2 ADD3 ADGRA2 ADGRF5 ADGRG1 ADGRL1 ADGRL3 ADH1C ADH6 ADIRF ADM ADSL ADSS2 ADTRP AFF4 AGL AGPS AGTR1 AHCYL1 AHNAK AHR AIFM1 AIMP2 AKAP11 AKAP12 AKAP5 AKAP8 AKIRIN1 AKR7A2 AKT3 ALCAM ALDH1A1 ALDH1A2 ALDH1B1 ALDH2 ALDH3A1 ALDH3A2 ALDH7A1 ALK ALMS1 AMOTL2 AMPH AMT AMZ2 ANAPC5 ANGPTL2 ANK2 ANKHD1 ANKMY1 ANKRD12 ANKRD36 ANKRD49 ANKS1A ANO1 ANTKMT ANXA1 ANXA2 ANXA7 AOPEP AOX1 AP1G1 AP2A2 AP2B1 AP3S2 AP5M1 APBA1 APBA2 APBA3 APBB2 APBB3 APC APEX1 APH1A API5 APLP2 APOA1 APOBEC3B APOL1 APOLD1 APP AQP1 AQP4 AQP6 ARAP2 ARF4 ARF5 ARFGEF1 ARFGEF2 ARFIP1 ARFIP2 ARFRP1 ARHGAP17 ARHGAP25 ARHGAP26 ARHGAP6 ARHGDIA ARHGEF16 ARHGEF2 ARHGEF3 ARHGEF6 ARHGEF7 ARHGEF9 ARID1A ARID5A ARIH1 ARL6IP1 ARL6IP5 ARMC8 ARNT ARPC1A ARPC1B ARPC3 ARSD ASAP1 ASIC3 ASMTL ASPH ASPM ASPN ASS1 ASTN2 ATAD3A ATF2 ATF3 ATF7IP ATG12 ATG14 ATG2A ATG4B ATOH1 ATP11A ATP1B1 ATP2B2 ATP2B4 ATP2C2 ATP5F1A ATP5F1C ATP5F1E ATP5MC1 ATP5MC3 ATP5ME ATP5MG ATP5MJ ATP5PD ATP5PF ATP5PO ATP6AP1 ATP6V0A1 ATP6V0E1 ATP6V1A ATP6V1C1 ATP8B2 ATP8B4 ATXN1 ATXN2 ATXN2L ATXN7L3B AVPR1A AXL AZI2 AZIN1 B3GAT3 B4GALT1 B4GALT5 B4GALT6 B4GALT7 BABAM1 BABAM2 BACH1 BAG3 BAG4 BAK1 BAZ2A BBIP1 BBLN BCAM BCAN BCAR3 BCL11A BCL2L1 BCL2L2 BCL3 BCL6 BCLAF1 BCS1L BDH2 BET1L BEX1 BEX3 BHLHE40 BICD1 BIRC2 BIRC3 BLTP1 BLZF1 BMERB1 BMI1 BMP2 BMPR2 BMS1 BNC2 BOK BRD3 BRD3OS BRIP1 BRSK2 BST1 BST2 BTG2 BTRC BUB1 BZW2 C11orf58 C19orf53 C19orf73 C1R C1RL C1S C2orf68 C3 C6orf120 C6orf62 CA12 CA3 CA8 CAB39 CAB39L CABYR CACNA1C CACNA1D CACNA2D2 CACNB1 CACNB3 CACNG4 CAD CADM1 CALCA CALCOCO2 CALCRL CALD1 CALM1 CALML3 CAMK2N1 CAMSAP2 CAMTA1 CAPN2 CAPN6 CAPRIN2 CAPZA1 CARD10 CARMIL1 CASP1 CASP2 CASP4 CASQ2 CAST CAT CAV2 CAVIN1 CAVIN2 CBFB CBLN1 CBX1 CBX4 CBX8 CC2D1A CCDC30 CCDC87 CCDC88A CCIN CCL2 CCL4 CCL8 CCN1 CCN2 CCN5 CCN6 CCND1 CCND2 CCND3 CCNE1 CCNG2 CCNJ CCNJL CCNL1 CCPG1 CCRL2 CCS CCT3 CCT4 CCT6A CCT8 CD164 CD19 CD200 CD248 CD27 CD28 CD2AP CD34 CD36 CD37 CD40 CD46 CD52 CD55 CD58 CD59 CD6 CD79A CD79B CD81 CD9 CD93 CDC16 CDC27 CDC37 CDC42EP3 CDC42EP4 CDC42SE1 CDC5L CDH1 CDH11 CDH13 CDH17 CDH2 CDH5 CDH6 CDK13 CDK16 CDK17 CDK19 CDK9 CDKN2D CDR2 CDS1 CDV3 CEBPA CEBPB CEBPD CELF1 CELF2 CELSR1 CEMIP CENPU CEP112 CEP290 CEP350 CERS6 CFAP74 CFD CFH CFI CFLAR CGGBP1 CH25H CHAF1B CHD3 CHD8 CHERP CHIC2 CHMP1B CHMP5 CHST7 CHTOP CIAO2B CIAPIN1 CIB2 CITED2 CIZ1 CKAP2 CKLF CKS2 CLCN3 CLCN4 CLDN10 CLDN9 CLEC11A CLEC3B CLIC1 CLIC2 CLIC3 CLIC4 CLIP4 CLMN CLOCK CLU CLXN CMKLR1 CNOT8 CNPY2 COA1 COA3 COA4 COBLL1 COIL COL11A2 COL13A1 COL14A1 COL16A1 COL18A1 COL1A1 COL1A2 COL3A1 COL4A1 COL4A3 COL4A4 COL4A5 COL4A6 COL5A2 COL6A3 COL8A1 COL9A2 COLEC12 COMMD4 COPS8 COPZ1 COQ7 COQ8B CORO1C COX10 COX5B COX7B COX7C COXFA4L2 CPA3 CPD CPE CPED1 CPNE7 CPQ CPSF1 CRABP2 CRADD CREB1 CREBBP CREBL2 CREBZF CREG1 CRH CRIM1 CRIP2 CRISPLD2 CRLF3 CRMP1 CRTC1 CSDE1 CSE1L CSF1 CSGALNACT1 CSNK1A1 CSNK1D CSNK1G3 CSTB CSTF2 CTBP2 CTDSP2 CTNNA1 CTNNAL1 CTSC CTTN CUEDC2 CUL2 CUL4B CUL7 CX3CL1 CXADR CXCL12 CXCR4 CXCR5 CYB561 CYB5R1 CYBB CYBRD1 CYFIP1 CYFIP2 CYP1B1 CYP2U1 CYP46A1 CYP4B1 CYREN CYTH1 DAAM1 DAG1 DALRD3 DAPK1 DAPP1 DAZAP2 DCAF13 DCAF7 DCAKD DCHS1 DCHS2 DCTD DCTN4 DCTN5 DCUN1D4 DCX DDB2 DDX39B DDX3X DDX41 DDX50 DDX60 DELE1 DENND2A DENND2B DENND3 DENND6B DENR DEPP1 DEPTOR DERL1 DESI2 DGCR8 DHFR DHPS DHTKD1 DHX16 DHX9 DIAPH2 DICER1 DIMT1 DIO2 DKK2 DKK3 DLC1 DLG1 DLG3 DLST DNAAF1 DNAJB1 DNAJB4 DNAJB9 DNAJC6 DNAJC9 DNM2 DNPH1 DOC2B DOCK10 DOCK6 DOCK9 DPEP2 DPH5 DPM2 DPYSL2 DPYSL3 DR1 DRC3 DRD2 DRG1 DSCAM DST DTL DTX3 DUSP1 DUSP10 DUSP14 DUSP3 DUSP6 DUSP7 DUT DYNC1I1 DYNC1LI1 DYNC1LI2 DYRK2 DYRK3 EBI3 EBNA1BP2 ECE1 ECE2 ECH1 ECM1 EDA EDF1 EDIL3 EDNRA EDNRB EEF1B2 EEIG1 EFCAB11 EFCAB14 EFEMP1 EFHD1 EFNA1 EFNB2 EFNB3 EFS EGFL6 EGFL7 EGFR EGLN1 EGR1 EGR3 EHD1 EHD2 EHD4 EIF1 EIF2B4 EIF2D EIF3B EIF3K EIF4B EIF4E2 EIF4EBP2 EIF4G2 EIF5 EIF5B EIF6 EIPR1 ELF1 ELF4 ELK1 ELK3 ELMO2 ELOB ELP6 EMCN EMID1 EML2 EML4 EMP1 EMX2 ENAH ENC1 ENDOD1 ENG ENOX1 ENOX2 ENPEP ENPP2 ENPP4 ENSA ENTPD4 ENTR1 ENTREP1 EPAS1 EPB41L2 EPCAM EPHB1 EPHX1 EPM2A EPPK1 EPRS1 EPS15 ERBB2 ERC2 ERCC1 ERF ERG ERLIN1 ESR1 ESYT1 ETS2 ETV2 ETV4 EXOC2 EXTL2 EZR F10 F11R F3 FABP3 FABP4 FABP7 FADS1 FADS3 FAM107A FAM110D FAM171A1 FAM20B FAM3C FAP FASTK FAXDC2 FBL FBLN1 FBLN2 FBXL7 FBXO11 FBXO38 FBXW11 FBXW12 FCER2 FCGRT FCHO1 FEM1B FEN1 FERMT2 FGF13 FGF18 FGF5 FGFR1 FGFR3 FGGY FGL2 FHL3 FHL5 FHOD3 FILIP1L FKBP15 FKBP3 FKBP6 FLI1 FLII FLT1 FMO3 FN1 FNBP1 FNBP1L FNDC3A FOS FOSB FOXC2 FOXE1 FOXF2 FOXM1 FOXN3 FPGT FRZB FSTL3 FTCD FTSJ1 FUBP1 FUCA1 FUT7 FUT8 FXN FXYD2 FYN FZD5 FZD6 FZR1 G0S2 G3BP2 GABARAPL1 GABPA GABRA1 GABRA2 GABRQ GADD45B GALNT10 GALNT11 GALNT2 GALR2 GALT GAPVD1 GAS2L1 GATA1 GATA2 GATD3 GBP1 GCAT GCC2 GCH1 GCK GDPD5 GEMIN6 GEMIN7 GFER GFOD2 GFPT1 GFRA4 GGA2 GGNBP2 GHRH GIMAP5 GIMAP6 GINS2 GJA4 GLB1 GLI3 GLP1R GLS GLS2 GLT8D2 GLUD1 GLUD2 GLUL GLYR1 GM2A GMFB GMPPA GNAI1 GNAQ GNB3 GNG11 GNL3 GNPDA1 GNPTAB GNS GOLGA3 GOLGA5 GOLGA7 GOLM1 GOLT1B GORASP2 GPC4 GPM6B GPNMB GPR107 GPR18 GPR37 GPR4 GPRC5B GPX3 GPX7 GRAMD2B GRB10 GRIA2 GRIN2A GRK3 GRK5 GRM7 GRN GRSF1 GSDMB GSN GSPT1 GSR GSTA4 GSTM3 GSTM5 GSTO1 GSTP1 GTF2F1 GTF2H5 GTF3C2 GTPBP8 GUCA2A GUCY1A2 GUCY1B1 GULP1 GYPC GYS1 H2AZ1 H3-3B HAAO HADH HADHA HAGH HAUS2 HAUS7 HBEGF HCFC1R1 HCFC2 HDAC4 HDC HDDC2 HDLBP HEG1 HEPH HERPUD1 HES1 HEXB HEXIM1 HEY1 HEY2 HHEX HIC1 HIKESHI HIPK3 HIVEP2 HLA-DPA1 HLA-E HMBS HMCES HMG20B HMGB1 HMGCR HMGN3 HMGXB4 HNMT HNRNPA0 HNRNPA1 HNRNPA2B1 HNRNPD HNRNPF HNRNPH1 HNRNPK HOPX HOXA10 HOXA9 HOXB7 HPF1 HPS1 HS3ST3B1 HSBP1 HSD17B10 HSD17B6 HSDL2 HSF1 HSF2 HSPA1A HSPA4L HSPA5 HSPA8 HSPB8 HSPD1 HTR1E HTT HUWE1 HYAL1 HYOU1 ICA1 ICAM1 ICAM2 ICE1 ICOSLG ID3 IDH2 IDH3A IER2 IFFO1 IFI27 IFI35 IFI44 IFI44L IFIH1 IFITM1 IFNA4 IFNGR1 IFT38 IFT46 IFT56 IGF2BP2 IGF2R IGFBP5 IGFBP6 IGHMBP2 IGSF3 IGSF9B IKBKB IL10RA IL11 IL13RA1 IL15 IL17B IL17RA IL1R1 IL1RN IL23A IL36R IL4R IL6R IL6ST IL9R ILF2 ILRUN IMP3 IMPACT INHA INHBA INHBB INO80D INPP1 INPP5F INPP5K INSIG1 INTS11 INTS15 IP6K2 IQGAP1 IQSEC2 IQSEC3 IREB2 IRF4 IRF7 IRF9 IRS1 IRX4 ISG20 ISG20L2 ISOC1 ITFG2 ITGA2 ITGA6 ITGA7 ITGB1BP1 ITGB3 ITGB4 ITIH1 ITIH3 ITM2B ITM2C ITPA ITPK1 ITPR3 JAG1 JAG2 JAK1 JAK2 JHY JPH2 JTB JUN JUNB JUND KANK2 KANK3 KAT5 KAT6A KCNA1 KCNAB3 KCNJ1 KCNMA1 KCNMB2 KCNQ3 KCNS3 KCTD15 KCTD20 KDELR2 KDELR3 KDM4B KDM4C KDM4D KDM5A KDM5B KDM8 KDR KERA KHDRBS1 KIAA0040 KIDINS220 KIF1B KIF1C KIF20A KIF21B KIF23 KIF5B KIF5C KIR2DL2 KIT KLC1 KLF11 KLF2 KLF3 KLF4 KLF6 KLF7 KLF9 KLHDC10 KLHL12 KLHL2 KLHL22 KLHL24 KLHL9 KLK14 KLK5 KMT5A KPNB1 KRT10 KRT17 KRT18 KRT19 KSR1 KYNU LAMB2 LAMC1 LAMC3 LAMP1 LANCL1 LAPTM4B LAPTM5 LASP1 LBR LCAT LDB2 LDHB LDOC1 LEPR LEPROTL1 LGALS3 LGALS3BP LGALS8 LIFR LIG4 LILRA3 LILRB5 LIMA1 LIMS1 LIN7C LLGL2 LMAN1 LMBRD1 LMCD1 LMF2 LMNA LMOD1 LOX LPCAT3 LPIN2 LPP LRCH4 LRIT1 LRP1 LRP10 LRP12 LRP5 LRRC2 LRRC8B LRRFIP1 LRRFIP2 LSM1 LSM12 LSM14A LSM4 LSM7 LST1 LTBP1 LTBP4 LY6H LYRM2 LYRM4 LYRM9 LYST LYVE1 LZTS1 MACF1 MACO1 MACROD1 MAD1L1 MAD2L1BP MAEA MAFF MAFK MAGED2 MALL MALT1 MAN1A1 MAN1A2 MAN2B2 MAOA MAOB MAP1LC3B MAP2K3 MAP2K4 MAP2K6 MAP2K7 MAP3K1 MAP3K5 MAP3K6 MAP3K8 MAP4K4 MAP9 MAPK1 MAPK11 MAPK12 MAPK14 MAPK3 MAPRE2 MAST4 MAT2A MATR3 MAX MB MBD2 MBD4 MBNL1 MBNL2 MCAM MCCC2 MCF2L MCFD2 MCL1 MCM2 MCM3 MCM3AP MCM6 MCM7 ME3 MEA1 MECOM MED13 MED20 MED25 MED28 MEIS2 MEN1 MEP1B MEST MET METAP1 METTL22 MEX3D MFAP2 MFAP5 MFGE8 MFN1 MFN2 MFSD6 MGAT3 MGLL MGP MGST2 MICAL3 MICALL1 MID1 MIER2 MINDY2 MINK1 MIS12 MKNK2 MKRN1 MLX MMP10 MMP11 MMP13 MMP16 MMP17 MMP19 MMRN1 MOAP1 MOB1A MON1B MORF4L2 MOSPD1 MPDZ MPHOSPH9 MPI MPPED2 MPZL1 MPZL2 MRM2 MRPL12 MRPL20 MRPL4 MRPL40 MRPL46 MRPL48 MRPL57 MRPS31 MRPS33 MRPS35 MRPS7 MSANTD2 MSH6 MSRB2 MSX1 MSX2 MTCL1 MTCL2 MTDH MTF2 MTMR1 MTMR11 MTMR12 MTMR2 MTMR4 MTSS1 MTUS1 MUC1 MUC3B MVP MXD3 MXRA5 MXRA7 MYC MYCBP MYCT1 MYH14 MYH15 MYH9 MYL11 MYL6B MYLK MYO10 MYO1D MYO5C MYO6 MYO9B MYOF MYOM1 MYOZ2 MYRF MZT2A MZT2B N4BP2L1 N4BP2L2 NAA10 NAALAD2 NAB1 NAB2 NADK NAGK NAMPT NANOG NAP1L1 NAP1L3 NAP1L4 NAPG NASP NAV2 NBL1 NBN NCAM1 NCBP2 NCK1 NCOA1 NCOA2 NCOA3 NDC80 NDEL1 NDP NDRG1 NDUFA1 NDUFA2 NDUFA8 NDUFAB1 NDUFB1 NDUFC2 NDUFS3 NECTIN1 NEDD4 NEDD4L NEDD9 NEIL1 NEK1 NEK3 NEK9 NELL1 NEMP1 NENF NET1 NEURL1 NFATC3 NFIB NFIL3 NFU1 NFX1 NFYC NHERF2 NHP2 NINJ1 NINL NIPBL NIPSNAP2 NKIRAS2 NKRF NKX2-1 NMD3 NNT NOC2L NOL8 NOP56 NOTCH1 NOTCH3 NPC1 NPDC1 NPR1 NPY1R NQO1 NQO2 NR1H2 NR1I2 NR2F1 NR3C1 NR4A1 NR4A2 NR5A2 NRBP1 NREP NRN1 NRP1 NRXN2 NSUN5 NT5C2 NT5DC2 NT5M NTRK2 NUDT11 NUDT21 NUP43 NUP62 NUSAP1 NXPH3 OBSL1 ODR4 OGA OGDH OGDHL OGT OLFM1 OLFML3 OPN3 OPRL1 OPTN OR2J3 OR3A1 ORC6 OS9 OSBPL1A OSGEP OSGIN2 OSMR OXA1L OXLD1 OXSM P2RX6 P3H2 PA2G4 PABPC4 PABPN1 PAFAH1B1 PAGE4 PAICS PAK2 PAK3 PALB2 PALLD PALS1 PANK2 PAPOLA PARD6B PARN PARP1 PARP12 PATZ1 PBLD PBOV1 PBX1 PBX2 PBXIP1 PCDHGA3 PCLAF PCM1 PCNA PCP4 PCSK1N PCSK5 PCSK6 PCYOX1 PDCD6IP PDCL PDE10A PDE1B PDE2A PDE4B PDE4C PDE4D PDE8A PDE8B PDE9A PDGFC PDGFRB PDHA1 PDK4 PDLIM1 PDLIM3 PDLIM4 PDLIM7 PDS5B PDSS2 PDXDC1 PEA15 PECAM1 PEG3 PELI1 PELO PER1 PERP PEX11A PEX13 PEX3 PFDN1 PFDN4 PFDN5 PFN2 PGAP2 PGK1 PGRMC1 PGS1 PHACTR4 PHB2 PHF21A PHF3 PHKA1 PHKB PHLDA3 PHTF2 PICALM PIDD1 PIERCE1 PIEZO1 PIK3CA PIK3CD PIK3R1 PIK3R3 PILRA PIN4 PINK1 PIP4K2C PIP5K1A PITPNA PITPNM1 PIWIL1 PKD2 PKN2 PKP4 PLA2G12A PLA2G3 PLA2G4A PLA2G4C PLAAT2 PLAAT3 PLAAT4 PLAT PLCB4 PLCG2 PLEC PLEKHA5 PLEKHB1 PLEKHG3 PLEKHJ1 PLEKHM2 PLEKHO2 PLEKHS1 PLN PLOD2 PLP1 PLP2 PLPP3 PLVAP PLXNA2 PLXNB2 PMEPA1 PML PNLIPRP1 PNMA8A PNN PODXL POLDIP3 POLE2 POLG POLQ POLR2C POLR2F POLR2I POLR2J POLR2J2 POLR3C POMP PON2 POP5 POPDC2 POSTN POU2AF1 PPARA PPARD PPARG PPARGC1A PPEF1 PPFIA1 PPFIA3 PPFIBP1 PPIB PPL PPM1D PPP1R10 PPP1R12A PPP1R12B PPP1R15A PPP1R1A PPP1R2 PPP2CB PPP2R1B PPP2R3C PPP3CA PPP3CB PPP3CC PRAMEF11 PRDM4 PRDX2 PRDX6 PREPL PRKAA1 PRKACA PRKACB PRKAR1A PRKCB PRKCH PRKD1 PRKD2 PRKDC PRKX PRL PRLR PRNP PROCR PROS1 PRP4K PRPF40A PRPSAP1 PRR11 PRR16 PRR3 PRR7 PRRC1 PRRG1 PRRX2 PRSS2 PRSS22 PRUNE2 PSAP PSD4 PSMA4 PSMA6 PSMB1 PSMB2 PSMB4 PSMB9 PSMC1 PSMC3IP PSMD10 PSMD11 PSMD4 PSME1 PSME3 PSME4 PSMG2 PSRC1 PTBP3 PTCD1 PTCD2 PTGDS PTGER3 PTGIR PTGS2 PTHLH PTK2 PTN PTPA PTPN1 PTPN11 PTPN12 PTPN13 PTPN14 PTPN21 PTPN22 PTPRA PTPRB PTPRF PTPRM PTTG1IP PVR PWP1 PXDC1 PXDN PXMP2 PXN PYCR1 PYROXD1 PYY QPRT QSOX1 R3HCC1 RAB11A RAB21 RAB25 RAB27A RAB29 RAB2A RAB31 RAB35 RAB40AL RAB40B RAB4A RAB5A RAB6A RAB6B RAB8B RABEP1 RABGAP1 RACGAP1 RAD21 RAD23A RAD23B RAD51B RAD51C RAE1 RAF1 RAI14 RALB RALGDS RANBP1 RANBP2 RANBP9 RAP2B RAPGEF2 RAPGEF3 RARA RARRES2 RASGRP3 RASIP1 RASL11B RASL12 RASSF1 RB1 RBFOX2 RBL2 RBM25 RBM38 RBM48 RBM4B RBM5 RBM6 RBMX2 RBP1 RBPJ RBPMS RBX1 RC3H2 RCAN1 RCAN2 RCAN3 RCE1 RCHY1 RCOR3 RDH5 RDX REC8 RECQL5 REEP5 RELA RERGL RETN RETREG2 RFC4 RFX2 RGCC RGN RGS1 RGS10 RGS12 RGS2 RHOBTB2 RHOT2 RIDA RIGI RIMBP2 RIMS2 RIN3 RING1 RIOK3 RIPOR2 RIT1 RNASE4 RNASEH2A RNF115 RNF13 RNF19A RNF6 RNF7 RNGTT RNMT RO60 ROBO1 ROBO4 ROCK1 ROCK2 ROR1 ROR2 RPE RPE65 RPGRIP1L RPL10A RPL12 RPL13 RPL13A RPL17 RPL19 RPL23 RPL26L1 RPL27 RPL27A RPL29 RPL3 RPL36 RPL37 RPL39 RPL4 RPL5 RPL6 RPLP2 RPP40 RPRM RPS10 RPS16 RPS17 RPS19 RPS20 RPS23 RPS24 RPS27 RPS27L RPS29 RPS4X RPS5 RPS6 RPS6KA3 RPS6KB2 RPS7 RPS8 RPS9 RPSA RRAGC RRAS2 RRBP1 RREB1 RRM1 RRP12 RS1 RSAD1 RSAD2 RSL1D1 RTCB RTEL1 RTN3 RTN4 RTRAF RUBCN RUFY3 RUNDC3A RUNX1 RWDD1 RWDD2A RXRA RXRB S100A13 S100A4 S100A6 S100A8 S1PR5 SAC3D1 SAE1 SAFB SAFB2 SAMD4A SAMD4B SAMHD1 SAMSN1 SAR1A SARAF SASH1 SATB1 SATB2 SBSPON SC5D SCAF4 SCAMP1 SCAND1 SCARB2 SCG5 SCN2B SCN7A SCNM1 SCO2 SCP2 SDC4 SDF2L1 SEC14L1 SEC31A SEC61B SECISBP2L SEL1L SELENBP1 SELENOT SEMA3B SEMA3C SEMA3G SEMA4C SERINC3 SERINC5 SERPINB1 SERPINE1 SERPINF1 SERPING1 SET SETD2 SETD5 SETDB1 SEZ6L SF3A1 SF3A3 SF3B5 SFI1 SFRP1 SFRP4 SFSWAP SFXN3 SGCD SGF29 SGK1 SH2D1A SH3BP1 SH3BP4 SH3BP5 SHC1 SHOX2 SI SIK1 SIK3 SIM1 SIN3B SIPA1 SIPA1L3 SIVA1 SKIC8 SKP2 SLAMF7 SLC16A1 SLC16A2 SLC18A2 SLC19A2 SLC19A3 SLC24A1 SLC24A3 SLC25A11 SLC25A16 SLC25A30 SLC25A42 SLC25A5 SLC26A1 SLC2A11 SLC2A3 SLC2A6 SLC30A4 SLC34A1 SLC35A3 SLC35D1 SLC35E1 SLC38A1 SLC39A2 SLC39A9 SLC43A3 SLC46A3 SLC48A1 SLC5A3 SLC6A11 SLC6A15 SLC6A2 SLC7A1 SLCO2A1 SLCO3A1 SLIRP SLIT1 SLIT3 SLK SMAD2 SMAD3 SMAD7 SMARCA2 SMARCA4 SMARCC1 SMC3 SMCHD1 SMG5 SMPDL3A SMPX SMS SMURF1 SMYD3 SNAI2 SNAP23 SNAPC3 SNAPC5 SNCA SNPH SNRK SNRNP200 SNRPB2 SNRPD2 SNRPE SNX1 SNX13 SNX2 SNX29 SOCS1 SOCS2 SOCS3 SOCS5 SOCS6 SOD2 SOD3 SON SORBS2 SORBS3 SORCS3 SOS1 SOS2 SOX13 SOX17 SOX18 SOX2 SOX4 SP100 SP110 SP2 SPACA9 SPAST SPATA6 SPCS1 SPCS3 SPEG SPEN SPMAP2 SPOCK3 SPON1 SPOP SPP1 SPRED2 SPRY1 SPSB1 SPTAN1 SPTBN1 SQOR SRD5A1 SREBF1 SRGN SRM SRP14 SRPRA SRPRB SRPX SRSF10 SRSF2 SRSF5 SS18 SSBP1 SSBP2 SSH1 SSH3 SSR1 SSRP1 SSX2IP SSX3 SSX7 STAG1 STAG3 STARD13 STARD8 STAT1 STAT3 STAT5B STC1 STEAP4 STIM1 STK3 STK38 STMN2 STOML2 STRN4 STS STX10 STX2 STX7 STXBP1 SULF1 SULT2B1 SUMO1 SUMO2 SUN2 SUOX SUPT16H SUPT20H SUPT4H1 SUSD5 SV2B SVIL SWAP70 SYBU SYF2 SYN2 SYNCRIP SYNE2 SYNE3 SYNGR1 SYPL1 SYT11 TAB2 TAC1 TACC1 TACR2 TACSTD2 TAF11 TAF9B TAGLN2 TAL1 TAOK3 TARP TASP1 TAT TBC1D19 TBC1D2 TBC1D22B TBC1D5 TBC1D8 TBC1D9 TBCE TBL1X TBX2 TBXT TCEAL1 TCEAL2 TCEAL9 TCF12 TCF4 TCIM TCL1A TCOF1 TCP1 TEC TEF TEK TENM1 TES TEX10 TEX15 TF TFAP2C TFE3 TFPI TFPI2 TGFB1I1 TGFB2 TGFBR2 TGM2 TGM5 TGOLN2 THBD THBS1 THOC5 THOP1 THRA THRAP3 THTPA THYN1 TIAM1 TIE1 TIMM17A TIMM44 TIMM8B TIMM9 TIMP2 TIMP3 TINAGL1 TIPARP TJP2 TK2 TKT TLE5 TLN1 TLR3 TLR4 TLX2 TM4SF1 TMA7 TMBIM1 TMBIM6 TMED10 TMED5 TMEFF1 TMEM109 TMEM135 TMEM140 TMEM147 TMEM161A TMEM164 TMEM204 TMEM223 TMEM258 TMEM259 TMEM41B TMEM43 TMEM45A TMEM47 TMEM50B TMEM59 TMEM59L TMEM63A TMEM87A TMEM97 TMEM9B TMF1 TMOD3 TMPO TMSB15A TMSB15B TMT1A TMX1 TNFAIP1 TNFAIP2 TNFAIP6 TNFRSF11B TNFRSF1A TNFRSF1B TNFSF10 TNN TNPO1 TNS2 TNS3 TNXB TOP3A TOR1AIP1 TOR3A TOR4A TOX4 TP53 TP53BP2 TPBG TPH1 TPI1 TPMT TPPP3 TPSAB1 TPSB2 TPSD1 TPST2 TRAF3 TRAK1 TRAM1 TRANK1 TRAPPC14 TRAPPC2L TREX1 TRHR TRIAP1 TRIB1 TRIB2 TRIM10 TRIM23 TRIM25 TRIM26 TRIM28 TRIM38 TRIO TRIOBP TRO TRPC1 TRPC4 TRPS1 TRPV2 TRRAP TSC22D1 TSC22D3 TSN TSPAN12 TSPAN13 TSPAN31 TSPAN4 TSPAN9 TTC3 TTC38 TTF1 TTLL5 TTLL7 TUBA3D TUBA4A TUBB TUBB4B TUBB6 TUBGCP2 TUG1 TULP4 TWF1 TXNIP TXNL1 TXNRD1 TYMS TYR U2AF2 U2SURP UBA7 UBE2A UBE2C UBE2D3 UBE2H UBE2L6 UBE3B UBE4B UBXN4 UGCG UGGT1 UGP2 UNC45A UPF1 UPP1 UQCR10 UQCR11 UQCRB UQCRH UQCRQ USH1C USP10 USP13 USP16 USP21 USP4 USP5 USP7 UTP14A UTRN UTS2 UVRAG VAMP7 VANGL1 VAV1 VAV3 VBP1 VDAC3 VEGFA VEGFC VEGFD VGLL1 VIM VIPAS39 VIPR2 VPS26C VPS37A VPS45 VPS72 VPS8 VPS9D1 VWA5A WAC WARS1 WARS2 WASF1 WASHC4 WASL WBP4 WDFY3 WDHD1 WDR1 WDR37 WDR46 WDR48 WDR59 WDR76 WDR77 WEE1 WFS1 WIF1 WIZ WNT6 WRAP73 WSB1 WT1 WWC1 WWTR1 XAF1 XCL1 XRCC4 YAP1 YARS1 YIF1A YIPF5 YIPF6 YJU2B YLPM1 YPEL5 YTHDC2 YWHAB YWHAE YWHAZ ZBED5 ZBED8 ZBTB3 ZBTB44 ZC3H3 ZC3H7B ZCCHC14 ZDHHC4 ZDHHC6 ZFC3H1 ZFHX3 ZFP30 ZFP36 ZFP36L2 ZFPL1 ZFPM2 ZFR ZFX ZFYVE16 ZKSCAN7 ZMAT3 ZMYM1 ZMYM2 ZNF135 ZNF160 ZNF217 ZNF224 ZNF24 ZNF248 ZNF250 ZNF276 ZNF287 ZNF292 ZNF32 ZNF385D ZNF419 ZNF480 ZNF500 ZNF512B ZNF576 ZNF593 ZNF638 ZNF669 ZNF688 ZNF692 ZNF7 ZNF711 ZNF74 ZNF778 ZNF821 ZNF85 ZNF93 ZNHIT3 ZSCAN5A ZWILCH ZWINT ZZEF1

Column: 1756-0500-4-471-S5.XLS-sourceBatch660110-Uterine_leiomyoma_vs_normal_myometrium_Quade_B_J_et_al
Caption: In the total of 7**5**  Additional file 5Table S4. 72 differentially expressed gene sets  Click here for file
Genes (357): AARS1 ABL2 ACTC1 ADH1B ADH6 ADIRF ADSS2 AKT2 ALDH1A1 ALDH1B1 ALDH2 ALDH3A2 ALDH5A1 ALPG ANXA1 ANXA2 AQP3 ARAF ARFRP1 ASPH ATF3 ATF6 ATIC ATN1 ATP1B3 ATP2B4 ATP6AP1 BCAM BNIP1 BSG BST2 C1D C1R C1S CACNB3 CALCRL CASP9 CBLN1 CCL11 CCN1 CCN2 CD19 CD200 CD24 CDC25B CDC34 CDH11 CDH4 CDKN1A CEBPD CFD CHD4 CITED1 CITED2 CKAP4 CLEC3B CNTNAP1 COIL COL4A1 COL4A2 COL5A2 COL6A3 COPS5 COX11 CREB1 CRIPTO3 CRMP1 CTDSP2 CTNND1 CXADR CXCL12 CXCL9 CYBA CYP2C18 DAB2 DAXX DCBLD2 DCLRE1A DDB2 DKK3 DLAT DLGAP5 DMAC2L DPT DPYD DSC2 DSG2 DUSP1 DUSP8 E2F3 EED EEF1A1 EFNB3 EGR1 EIF2B2 EIF2B5 EIF4B ELK1 ELK3 ELN EMG1 ENO2 ENTPD1 ERF ESPL1 ETV2 EXOSC7 EZR F10 FAAH FAM193A FERMT2 FGB FH FN1 FOS FOSB FUT8 G0S2 GCM1 GIT2 GJB1 GLUL GNAQ GOLGA1 GP5 GPNMB GPR37 GRB10 GRIA2 GSK3A GSTZ1 GYPC HBEGF HCCS HDAC1 HLA-DQA1 HLA-DRB1 HMGCR HOXA9 HSPA13 HTR1A IER2 IFNA2 IGFBP5 IGFBP6 IGLL5 IKBKE IL12B IL3RA INHA INHBA INPP5A INPPL1 IP6K1 ITGA7 ITGB1 ITGB3 ITGB5 ITIH4 ITPK1 JADE2 JUN JUNB JUND KCNH2 KLF6 KRT12 KRT13 KRT19 KRT6B KRT7 KRTAP5-9 LAMA3 LARS2 LDLR LGALS3 LMO2 LOXL2 LTBP1 LYST LYZ MAP2K3 MAPT MARK3 MCM2 MDC1 MDH1 MDM2 MECP2 MESD MEST MFAP2 MGST1 MLLT11 MMP11 MMP2 MNX1 MOBP MORF4L2 MRC1 MRPL28 MRPS21 MSMB MSX1 MT3 MTR MYCBP MYL12A MYO5A NBL1 NBR1 NCAM1 NCAPH2 NEFM NEK3 NHLH2 NMB NPR1 NPTX2 NR1H2 NR4A1 NREP NT5E NTRK3 NUCB2 NUP93 OPRM1 PBX1 PCBP2 PCDH11X PCDHB11 PCLAF PCOLCE PCP4 PDAP1 PDGFRB PDIA5 PDK3 PEA15 PGK1 PGR PKD1 PLAAT3 PLP1 PNRC1 POLA2 POLR2C PPP1R2 PPP4C PRDX6 PRKAR1B PRKCB PRM1 PROCR PROS1 PRUNE2 PSMA4 PSMD2 PSPH PTDSS1 PTGDS PTHLH PTPN11 PUM3 PXDN RAB27A RAB33A RABIF RAD23A RARRES2 RB1CC1 RBM15B RBM3 RBP1 RCN2 RELA RFC3 RFTN1 RIN1 RNASE1 RNASE3 RNF10 RNF103 RNF2 RNPEP RNPS1 ROM1 RPA4 RPL29 RPN1 RPSA RPUSD2 RUNX1 RYK S100A4 SELENOP SELENOW SEMA3B SEMA3F SERPINF1 SETDB1 SGSH SLC1A2 SLC20A1 SLC23A2 SLC29A1 SMARCA2 SMARCB1 SPARC SPP2 SPTA1 SRY SSRP1 STAT1 STMN1 STXBP3 TACSTD2 TEK TFAP2C TGFB3 TGFBI THBS1 THPO TIAM1 TLE2 TMSB15A TNFRSF17 TNFSF10 TNXB TOP2A TP53 TPBG TPM1 TRAF1 TRAF6 TRHR TRIP12 TSC1 TST TTLL12 TUBA1A TWF1 TYMS TYR UBAP2L UBXN1 USP11 VASP VCAN VGLL4 VSNL1 WDR43 ZFP36 ZNF142 ZNF148 ZNF516

Column: 1756-0500-4-471-S5.XLS-sourceBatch660110-Uterine_leiomyosarcoma_normal_myometrium_Quade_B_J_et_al
Caption: In the total of 7**5**  Additional file 5Table S4. 72 differentially expressed gene sets  Click here for file
Genes (762): ABI2 ABL1 ABL2 ACKR1 ACO1 ACSL1 ACTB ACTL8 ACTR1B ACVR1 ADAM17 ADD1 ADD2 ADH1B ADH5 ADM AHSG AIMP2 AKAP12 AKAP9 ALCAM ALDH2 ALDH7A1 ALDOB AMPH ANK2 ANK3 ANP32A ANXA4 ANXA5 ANXA7 AOC3 AP2S1 AP3D1 APC APLP2 APOD APOE AQP1 AQP4 AR ARFRP1 ARHGAP22 ARHGAP4 ARHGEF12 ARHGEF6 ARL1 ARL4D ARPC2 ASIC2 ASPH ATF3 ATM ATP1A1 ATP1A3 ATP1B1 ATP2B3 ATP2B4 ATP5F1C ATP5PB ATP6AP1 ATP6V0B ATP6V1A ATR ATRX ATXN10 ATXN2L BAK1 BCL2 BCL2L2 BCLAF1 BCR BDKRB1 BIRC3 BLMH BMP5 BMPR1A BMS1 BPTF BRCC3 BRD2 BTG3 C1QB CA9 CACNB2 CALB1 CALCRL CALD1 CALM2 CANX CAP1 CAPRIN1 CAV1 CCL17 CCL21 CCN1 CCN2 CCNA1 CCND2 CCNE1 CCNG1 CCRL2 CCT3 CD163 CD200 CD34 CD9 CDC25B CDC37 CDH1 CDH11 CDH13 CDH3 CDKN1A CDKN2A CDKN2D CELA2B CENPA CETN2 CHAF1A CHD4 CHGB CHKA CIITA CITED2 CKS1B CKS2 CLIP1 CLPP COL15A1 COL4A6 COL5A1 COL6A3 COMMD1 COX5B CPA3 CRH CRYZ CSDC2 CSE1L CSF2 CSF3 CSF3R CTNND1 CTPS1 CTR9 CTSA CTSD CUL4A CUX1 CXCL12 CXCL9 CXCR2 CXCR3 CYB5R3 CYC1 CYFIP2 CYP1A2 CYP1B1 CYP27A1 CYP2A13 DAG1 DAP3 DCLRE1A DCTN6 DDOST DDT DDX18 DECR1 DEFA6 DEFB1 DES DHPS DLST DLX4 DMAC2L DMPK DNAJC2 DPP6 DPYD DRAP1 DRD1 DSG2 DUSP1 DVL3 EDC4 EEA1 EEF1A1 EFNB2 EGR1 EGR3 EIF2B5 EIF3F EIF4A2 EIF4B EIF4G3 ELN EMC2 ENO1 ENPP1 ENPP2 ENTPD1 ENTREP1 EPHA2 EPHA4 EPHX1 EPS8 ERH ESD ESR1 ETF1 ETFB ETS2 ETV4 EVPL EXT2 EZH1 FABP3 FAM3A FAM3C FAP FARSA FASN FBXO46 FDXR FEZ2 FGD1 FGF7 FGFR2 FGFR4 FHL2 FHL3 FILIP1L FKBP1B FLOT2 FMO2 FMOD FOLR2 FOS FOSB FOXM1 FOXO1 FPGS FRMPD4 G6PC1 GABRA5 GABRQ GALNS GAPDH GAS1 GATAD1 GATM GCG GCHFR GCK GCN1 GDI1 GEM GINS1 GJA5 GLRX GLUD1 GNAQ GNL1 GNPDA1 GNRHR GOLGA4 GP2 GPC1 GPNMB GPX1 GSK3B GTPBP1 GUCY1A2 H1-10 H2AX HADHA HAS1 HAX1 HBEGF HMBS HMGB2 HMGCR HMGCS1 HMOX1 HNF1A HNRNPA1 HOXA9 HOXD10 HOXD3 HOXD9 HPCAL1 HPGD HRAS HRK HSD11B2 HSP90AA1 HSPA9 HSPB1 HSPG2 HTR1A HTR2B ID4 IDH2 IDH3A IFI16 IFI30 IFITM2 IGF1 IGFBP2 IGFBP4 IGFBP5 IHH IL13 IL1RN ILF3 ILK INPP4A INPP5A INPPL1 IRF5 ITGA2B ITGAV ITGB1BP1 ITGB6 ITPR1 JADE2 JCHAIN JUN JUP KANK1 KARS1 KCNB1 KCNJ11 KCNMA1 KCNMB1 KCNN3 KDELR1 KDR KEAP1 KHSRP KIR2DL3 KLF3 KLHDC3 KLK6 KPNA3 KRT12 KRT18 KRT19 KRT76 LAGE3 LAMA3 LAMP1 LCAT LDLRAD4 LIMK1 LIMK2 LMF2 LMO2 LPA LPIN2 LPL LPP LRRC41 LTA4H LTBP1 LTBP2 LYST LYZ MAN2A1 MAN2B1 MANF MAP3K11 MAP4K1 MAPK10 MARK3 MATN2 MC5R MCM2 MCM3 MEF2A MEF2C MEIS1 METTL1 MFAP1 MFAP4 MFAP5 MGAT2 MGAT5 MGMT MICB MITF MLLT3 MMP9 MNX1 MPI MPPED2 MPRIP MRPL23 MRPL28 MSX1 MSX2 MTHFD2 MTOR MVD MVK MX2 MYBL2 MYC MYCL MYH11 MYL6B MYO1C MYOD1 MYT1 NAIP NAPA NBL1 NCAPH2 NDN NDUFA9 NDUFB7 NDUFS1 NELFE NET1 NFE2L2 NFIL3 NFKB1 NFKBIA NHERF2 NIPA2 NKX2-1 NME1 NNMT NOS2 NOS3 NPAS1 NPC1 NPEPPS NPY1R NR1H2 NR1H3 NR1H4 NR2C2 NR4A1 NR5A1 NRCAM NRIP1 NT5E NUDT2 NUP205 OCRL OR2H1 OR3A1 OVOL3 P2RX1 P2RY6 P3H4 P4HB PABPC1 PABPC4 PAFAH1B3 PAK2 PALM PARP4 PBX2 PCBP2 PCCB PCDHGB7 PCLAF PCSK7 PCYT1A PDAP1 PDCD2 PDCD4 PDLIM7 PECAM1 PEX12 PEX6 PFN1 PGR PHB2 PHLDA1 PI4KA PI4KB PICALM PIK3CA PIK3R1 PIK3R4 PITPNA PITPNB PKD2 PKIA PKM PLCL1 PLD3 PLG PLN PLPP3 PLS1 PML PMPCA PMS1 PMVK PNLIPRP1 POLR2E POLR2L PON2 PPIA PPID PPIL2 PPP2CB PPP2R1A PPP2R2A PPP2R3A PPP2R5C PPP2R5D PPP3CC PPWD1 PRB4 PRCP PRDX3 PRKACA PRKACG PRKAR1A PRKAR1B PRKAR2B PRKCI PRKDC PRKG2 PRMT5 PRNP PRP4K PRPSAP1 PRUNE2 PSEN1 PSG11 PSMA4 PSMA6 PSMB10 PSMB2 PSMC5 PSMD11 PSMD14 PSMD8 PSME2 PSME4 PTGDS PTGER3 PTGES3 PTGFR PTGIS PTGR1 PTP4A1 PTPN11 PTPN21 PTPN3 PTPRB PTPRF PURA RAB11A RAB13 RAB2A RAB30 RAB31 RAB33A RABEPK RAD23A RAE1 RASSF2 RB1 RBP1 RCAN1 RDX RELN RGS3 RHEB RHOB RIF1 RNF4 ROR2 RPA3 RPL17 RPL18 RPL35 RPL36A RPL4 RPS26 RPS28 RPS29 RPSA RRAGB RRH RRM1 RSU1 RUNX1 S100A13 S100A2 S100A9 SAC3D1 SALL2 SAT1 SC5D SCP2 SCRIB SCRN1 SDC1 SDC4 SEC23A SEPHS2 SERINC3 SERPINE1 SERPING1 SETDB1 SF1 SFTPC SGK1 SH3BP2 SH3GL2 SHB SIGMAR1 SIK1 SIRPA SLC10A2 SLC18A3 SLC35B1 SLC8A1 SLCO2A1 SMAD4 SMAD7 SMARCA2 SMPD1 SMR3A SMYD5 SNCA SNRNP27 SNRNP70 SNRPB SNTA1 SNX17 SOX4 SP110 SPAG8 SPEG SPINK2 SPOCK1 SPTA1 SPTAN1 SPTBN1 SRI SRM SRSF3 SRSF4 SSTR1 ST14 STAT3 STAT4 STAT5B STIP1 STX16 SUMO1 SYPL1 TACR2 TAF12 TAX1BP3 TBC1D5 TCEAL1 TCF7L2 TCHH TCIRG1 TERF1 TFAP4 TFF3 TFRC TGFBI TGFBR2 TGFBR3 TGM1 THBS1 THBS3 THOC5 THOP1 THRSP THY1 TIAM1 TIMP3 TIMP4 TJP1 TK1 TLE5 TMED10 TMEM115 TMEM151B TMSB10 TMSB15A TNFRSF11B TNNT2 TOB2 TOP3A TPM4 TPR TRA2A TRADD TRAF1 TRH TRIB1 TRIB2 TRIM22 TRIP4 TSC22D3 TSPAN7 TSPY1 TTC1 TTR TUG1 TUSC3 TXNIP TYMS TYR TYRO3 U2AF1 UBA7 UBC UBE2B UBE2H UBE3A UBE3C UCN UGP2 UPP1 UQCRH USP5 USP8 UTP14C VAMP3 VAMP7 VASP VAT1 VCAM1 VCL VEGFA VEZF1 VRK1 VWF WASF3 WEE1 WNT5A WT1 YBX1 YBX3 YWHAZ ZFP36 ZFP36L1 ZFX ZMAT2 ZMYND11 ZNF146 ZNF148 ZNF22 ZNF267 ZNF787 ZYX
